Paper: PMC9282724
Source: Rummagene, which extracts columns of genes from supplementary tables. Genes are given as human symbols even where the study used another organism, and not in the table's order.

Column: v1.xml-Table_2-Adaptor_or_receptor
Genes (6): ATL3 NBR1 NUFIP1 OPTN RETREG1 RTN3
